Paper: PMC7563846
Gene lists read by software from the paper's tables and supplementary files (Rummagene). Names were converted to human gene symbols, whatever the organism studied; row order is not kept.

Column: cells-09-01991.nxml--Patient
Caption: patients (Figure 3d) using bisulfite sequencing. The characteristics of AML patients is presented in **Table 1**  Characteristics of the patients whose acute myeloid leukemia (AML) blasts were studiedp1p2p3p4p5p6p7p8p9p10
Genes (4): EXOSC10 EXOSC2 EXOSC8 EXOSC9
